Source: Rummagene, which extracts columns of genes from supplementary tables. Genes are given as human symbols even where the study used another organism, and not in the table's order.

Genes (23): ACTN2, APOB, APOE, APP, ASXL1, ATP2B2, BIRC6, CASR, CDH23, CETP, CFTR, CHDH, CNN2, DNMT3A, FADS1, FOXN1, FOXP2, GADD45G, GUCA1B, HPCAL1, HSD11B1, HTT, STUB1
Column: v1.xml-Table_1-Abbreviation

Genes (23): ACADS, IL2RG, JAK2, KLF14, KLHL35, KRT8, LDLR, LIPC, MTR, NOG, OTC, PCSK9, PRKDC, PTPRN2, RAG1, RAG2, SAGE1, SERPINB9, TET2, TP53, TREM2, TRIB1, ZNF529
Column: v1.xml-Table_1-Abbreviation_1

Paper: PMC8216854
